Gene lists read by software from the paper's tables and supplementary files (Rummagene). Names were converted to human gene symbols, whatever the organism studied; row order is not kept.

Genes (145): AADAC ACSF2 ADA ADAMTS1 ALDH1L2 ASNS ATF3 ATP6V0D2 BHLHE40 BST2 C3 C3AR1 CCL3 CCL3L1 CCL5 CEBPB CLDN1 CRELD2 CTSB CTSS CWH43 CXCL2 CXCL8 DDIT3 DDX60 DDX60L DEFA5 DHFR DKK1 DNAJB9 DTX3L DUSP16 EIF2AK2 ENTPD7 FAM90A1 FICD FOS FOSB FRG2C GAGE12C GBP5 GEM GLA GRAMD1C H2AC4 HDAC9 HELZ2 HERC6 HERPUD1 HIVEP2 HLA-DRA HMOX1 HSPA1A HSPA1B HSPA5 HSPB8 HYOU1 ID2 IFI27 IFI35 IFI44 IFI44L IFI6 IFIH1 IFIT1 IFIT2 IFIT3 IFIT5 IFITM1 IL1B IL24 IL6 IL7R INHBA IRF9 ISG15 ITGB4 JUP KITLG KLF4 KRTAP4-11 KRTAP4-8 KRTAP5-2 KYNU LRRC17 LURAP1L MANF MMP10 MX2 NCKAP1L NFIL3 NOCT NR4A2 OAS1 OAS2 OAS3 OASL OR4F16 P2RX4 PAK3 PANX1 PARP14 PARP9 PLA2G4C PLSCR1 PPM1K PPP1R15A PTGS2 RCAN1 RELN RGS2 RIGI RND3 ROCK1 RSAD2 SAT1 SCG5 SDF2L1 SEC11C SELENOS SERPINB2 SERPINE2 SGK1 SLC33A1 SLC3A2 SLC7A11 SOD2 SP110 SRXN1 ST3GAL5 STAT1 STAT2 STC1 SYVN1 TACSTD2 TRIB3 TRIM16 TRPC4 USP17L2 USP18 WARS1 XAF1 ZC3HAV1 ZFAND2A ZNF778
Column: 1743-8977-9-26-S2.xls-listFC_2_FDR_5_cDMEM_3d_vs_DMEM-Gene_Symbol
Caption: (The complete list of the de-regulated genes is provided as supplementary information, Additional file **2**)  Additional file 2Table S2  Click here for file

Paper: PMC3425083
